Paper: PMC4099083
Source: Rummagene, which extracts columns of genes from supplementary tables. Genes are given as human symbols even where the study used another organism, and not in the table's order.

Column: 1745-6150-9-16.nxml--Gene
Caption: human genes associated with ASD (the AV set) were selected from the AutDB database [4**1**]  The 19 genes with ASD-associated rare synonymous variationsAUTS2CADPS2FOXP2FMR1GRM1GRM5HRASMAP2K1MAP2K2MECP2NLGN3NRXN1PIK3CARBFOX1SHANK2SHANK3TSC1TSC2UBE3A
Genes (19): MAP2K2, CADPS2, NRXN1, FMR1, SHANK3, FOXP2, UBE3A, AUTS2, NLGN3, PIK3CA, MAP2K1, GRM1, RBFOX1, HRAS, MECP2, SHANK2, TSC1, GRM5, TSC2
